Paper: PMC9168360
Source: Rummagene, which extracts columns of genes from supplementary tables. Genes are given as human symbols even where the study used another organism, and not in the table's order.

Column: 11011_2022_Article_1019.nxml--No_1
Caption: radical scavenging activities of different batches of SEO are presented in Table 4. The IC**5**  IC50 values of ABTS assay of 18 batches of SEOS10S11S12S13S14S15S16S17S18
Genes (5): RPS13, RPS17, RPS18, RPS15, RPS16
